Paper: PMC9122509
Source: Rummagene, which extracts columns of genes from supplementary tables. Genes are given as human symbols even where the study used another organism, and not in the table's order.

Column: pone.0263291.s001.xlsx-Sheet1-PTGS2
Caption: Compound intersection target.(XLSX)  Click here for additional data file
Genes (33): MET, ESR1, NCOA1, MMP2, VEGFA, CCNA2, EGFR, CDK2, KDR, IL6, HSPA5, CYP1A2, AR, PGR, F3, AKR1C3, AHR, MAPK1, ESR2, VCAM1, PTGS2, BCL2, RB1, JUN, PPARG, EGF, CYP3A4, TP53, NQO1, HSP90AA1, IL1B, CCL2, GSTP1
